Gene lists read by software from the paper's tables and supplementary files (Rummagene). Names were converted to human gene symbols, whatever the organism studied; row order is not kept.

Genes (30): MCM8 MCM5 BRCA1 H3-4 MCM4 RAD51 POLE PRKDC CHEK1 LMNB1 PLK1 CLSPN MCM2 POLE2 CDK1 WRN MCM7 ATM LIG1 DNA2 LMNA H3-3A GEN1 BRCA2 EXO1 POLD1 RTEL1 EZH2 ATR BARD1
Column: DataSheet2.csv--Gene_Symbol

Paper: PMC13719454
